Paper: PMC9999360
Source: Rummagene, which extracts columns of genes from supplementary tables. Genes are given as human symbols even where the study used another organism, and not in the table's order.

Column: dgac623.nxml--Protein
Caption: 69 included cytokines were increased more than 1.2-fold (BH-adjusted P < .05) (Fig. 1A, **Table 2**)  Response of serum cytokines to acute exercise and training interventionHGFIFNGIL10IL10RAIL10RBIL12BIL15RAIL17CIL18IL18R1IL6IL7IL8LIFRMMP1MMP10OPGOSMPLAUS100A12SCFSLAMF1ST1A1STAMBPTGFATGFB1TNFTNFBTNFRSF9TNFSF12TNFSF14TRAILTRANCEVEGFA
Genes (35): ADA, AXIN1, CASP8, CCL11, CCL13, CCL19, CCL2, CCL20, CCL23, CCL25, CCL28, CCL3, CCL4, CCL8, CD244, CD274, CD40, CD5, CD6, CD8A, CDCP1, CSF1, CST5, CX3CL1, CXCL1, CXCL10, CXCL11, CXCL5, CXCL6, CXCL9, DNER, EIF4EBP1, FGF19, FGF21, FLT3LG

Column: dgac623.nxml--Protein_1
Genes (34): CXCL8, HGF, IFNG, IL10, IL10RA, IL10RB, IL12B, IL15RA, IL17C, IL18, IL18R1, IL6, IL7, KITLG, LIFR, LTA, MMP1, MMP10, OSM, PLAU, S100A12, SLAMF1, STAMBP, SULT1A1, TGFA, TGFB1, TNF, TNFRSF11B, TNFRSF9, TNFSF10, TNFSF11, TNFSF12, TNFSF14, VEGFA
